Paper: PMC9445988 (part 2 of 6)
Source: Rummagene, which extracts columns of genes from supplementary tables. Genes are given as human symbols even where the study used another organism, and not in the table's order.

Column: Table_3.XLSX-BP_CRE_darkgreen-Table_S3_BP_CRE_darkgreen_module_genes
Caption: kME| > 0.8 to screen genes in tissue-specific modules (Supplementary Figures 2, 3 and **Supplementary Table 3**)  Click here for additional data file
Genes (441): ABCA5, ABCD2, ABHD4, ABLIM3, ABR, ACAA1, ACAA2, ACO1, ACTN1, ACTR8, ADAM9, ADAMTS5, ADAMTS7, ADAMTS8, ADI1, ADIPOR2, AGPS, AKAP8L, ALAD, ALDOA, ANAPC13, ANKRD12, ANKRD36, ANKRD6, ANXA4, AP1G1, AQR, ARHGAP1, ARHGAP12, ARHGAP26, ARHGAP6, ARHGEF7, ARL15, ARMC8, ASB12, ATP4B, ATP5ME, ATP5PF, ATP6V0A1, ATXN2, ATXN3, BAGE, BBLN, BBS7, BCAT1, BCKDHB, BCL11A, BCL11B, BCL2L11, BMPER, BMPR1A, BNIP1, BTG3, C17orf75, CA2, CA8, CACNA1D, CANT1, CAPN7, CBLN1, CBLN3, CBR3, CBX7, CCT7, CD2AP, CDC73, CDH15, CDON, CETN2, CETN3, CHAD, CHD9, CHN2, CLCC1, CLVS2, CNTN6, COCH, COIL, COL19A1, COL28A1, COPA, COX5B, COX7B, COX8A, CPAP, CPT1A, CREG1, CRK, CRTC1, CSNK2B, CTCF, CXXC1, CYB5R3, DACT1, DAO, DBI, DBT, DCBLD2, DCUN1D1, DCUN1D2, DDX1, DGKG, DHDDS, DHX15, DIAPH2, DIAPH3, DMTF1, DNAAF11, DNAH7, DNAJA1, DNAJB7, DNAJB9, DNAJC13, DNASE2, DNPEP, DUSP22, DYSF, EED, EEF1B2, ELAPOR1, ELP4, EML5, EN2, EOLA1, EPB41L5, EVI2A, EWSR1, EXOC2, EXOSC2, EXOSC4, EXPH5, FBXL4, FBXO11, FBXO22, FBXW12, FBXW2, FGF5, FIS1, FKBP1A, FKBP9, FOLR2, FOXJ3, FREM1, FTSJ1, FUBP1, FXN, FXR1, FZD6, G6PC3, GAB2, GABRA6, GATD3, GFPT1, GLCE, GLRA2, GPAA1, GPLD1, GPR135, GRIK2, GRIP2, GRM4, GSR, GSTM1, GTF2H5, GUF1, H1-4, H2AC14, H4C5, HERC3, HIP1R, HLCS, HNRNPCL1, IBTK, IFIT3, IGSF9B, IL17RC, IL20RB, ING3, INPP5B, INSIG2, IREB2, ISX, ITCH, ITM2A, ITPK1, ITPKB, IYD, JMJD1C, KATNB1, KCTD3, KIAA1586, KIDINS220, KIF9, KIN, KLHL20, KLHL24, KLK3, KRIT1, KRT27, KRT40, KRT77, KRTAP4-7, LACTB2, LAMB1, LAMP1, LARP4, LGALS3, LGR4, LHX1, LIMA1, LIN54, LMO2, LONRF3, LRCH1, LRPPRC, LRRIQ3, LTBP1, MAB21L1, MACO1, MADD, MAP2K2, MAP4K3, MAP4K5, MAPKAP1, MARK3, MAST3, MATCAP2, MBD5, MBIP, MBTPS1, MCF2L2, MDM2, MEIS1, METTL2B, MFN1, MGA, MGRN1, MID1IP1, MINAR1, MKRN2, MMD, MMP28, MON2, MORC3, MRC2, MRPL13, MRPL52, MRPS15, MRPS18B, MSH2, MTREX, NDRG1, NDUFA1, NDUFA13, NDUFA2, NDUFAB1, NF1, NHLRC2, NIPBL, NPAT, NPFF, NR2C1, NRG4, NRGN, NSD1, NT5E, NUP155, NUP98, PAPOLG, PARD6B, PARN, PAXIP1, PCBP3, PCCA, PCDHB15, PCMTD2, PDE3A, PDGFC, PDHB, PDK2, PER3, PEX1, PEX16, PGAM2, PGM3, PHF3, PHIP, PHTF1, PIAS2, PIK3C3, PIK3CA, PIK3R3, PKN2, PLA2R1, PLCB4, PLCG1, PLEKHA2, PNPLA2, POLI, POLR2B, POLR2G, POMT1, PPARA, PPM1D, PPP1CC, PPP1R11, PPP2CA, PPP2R1B, PRORP, PRP4K, PRPF18, PRPF38B, PRPF8, PRR11, PSPC1, PTPRO, PTPRR, PVALB, RAD50, RAD52, RBM25, RDH11, RFC3, RFXAP, RGS14, RIN2, RIPOR1, ROR1, RPE, RPL32, RPS24, RPS6KA3, RRAGA, RRS1, RUFY2, SACM1L, SAFB, SCAND1, SCNN1G, SDF4, SDS, SEC23IP, SEC24B, SEC63, SENP6, SF3B1, SF3B5, SH3BGRL, SLC25A3, SLC33A1, SLC36A1, SLC38A1, SLC4A1AP, SMARCD3, SNAPC3, SNRNP200, SNRPA, SNX3, SOCS5, SPAG9, SPATA7, SPG21, SRGAP2, SSR4, ST8SIA1, STAM, STRN3, STUB1, SUPT16H, SUPT6H, SYCP2L, SYT14, TAF2, TARBP1, TARDBP, TAS2R4, TBC1D15, TCF7, TDRKH, TFE3, TGOLN2, TIA1, TIMM10, TIMM23, TIMP2, TLE2, TMC7, TNIP2, TOMM34, TOP2B, TPM4, TPP1, TPP2, TRA2A, TRAF5, TRIM17, TRIM23, TRIM32, TRIP11, TRIT1, TUT4, TYMS, UBE2W, UBTF, UQCRH, USP45, UVRAG, VDAC1, VIPR2, VPS13A, VWC2, WDR41, WNT7B, WTAP, WWC2, XPA, XRCC5, ZDHHC15, ZFAND1, ZFX, ZIC4, ZNF134, ZNF207, ZNF208, ZNF250, ZNF273, ZNF280C, ZNF302, ZNF334, ZNF451, ZNF461, ZNF470, ZNF484, ZNF670, ZNF718, ZNF782, ZNF808, ZNF81, ZP2, ZXDA, ZZZ3

Column: Table_3.XLSX-BP_CRE_greenyellow-Table_S3_BP_CRE_greenyellow_module_genes
Caption: kME| > 0.8 to screen genes in tissue-specific modules (Supplementary Figures 2, 3 and **Supplementary Table 3**)  Click here for additional data file
Genes (1250): AADAC, ABCA4, ABCA5, ABCD1, ABCD2, ABCD3, ABHD13, ABHD4, ABR, ACAA1, ACAA2, ACADSB, ACAT1, ACOT6, ACTL7A, ACTN1, ACTR8, ACTRT2, ADAM10, ADAM7, ADAM9, ADAMTS16, ADAMTS7, ADAMTS8, ADAT2, ADCK2, ADPRH, AFAP1L1, AFF4, AGPAT2, AGPS, AHCY, AHSG, AIP, AJM1, AKAP13, AKAP7, AKAP8L, AKR1A1, ALDOA, ALG5, ALKAL2, ALS2, AMELY, AMIGO2, AMPD3, AMT, ANAPC13, ANGPTL4, ANKLE1, ANKRD36, ANKS6, ANP32B, ANXA4, AP1G1, AP1M2, AP1S2, AP1S3, AP2S1, APOBEC3C, APOBEC3G, APOH, APOL6, APOM, ARF5, ARHGAP1, ARHGAP12, ARHGAP24, ARHGAP6, ARHGDIA, ARHGEF2, ARMC7, ARMC8, ARMH4, ARPC5L, ARR3, ARSF, ASB12, ASF1B, ASH1L, ASPG, ASPN, ASTE1, ATAD3C, ATF2, ATF3, ATF7IP2, ATG12, ATP1B3, ATP4B, ATP5IF1, ATP5ME, ATP5PB, ATP5PF, ATP6V0A1, ATP6V0B, ATP6V1F, ATPSCKMT, AURKAIP1, AUTS2, AZGP1, B3GNT3, B4GALT4, BARD1, BCAM, BCAP31, BCAT1, BCKDHB, BCL11A, BCL2L11, BCORL1, BCS1L, BEST4, BICD2, BICRA, BLVRB, BMPER, BNIP1, BPI, BRCA1, BRD3, BRF2, BRS3, BST2, BTG3, BTNL3, BUB1, BZW2, C15orf62, C19orf47, C1QA, C1orf54, C2, C5orf15, C6, C8B, CA1, CA13, CA5A, CACNG7, CALHM1, CALHM3, CAMK4, CAMLG, CAND1, CANT1, CAPN7, CARD14, CASP10, CAST, CAV3, CAVIN1, CBLN1, CBLN3, CBR3, CBX7, CCDC112, CCDC138, CCDC198, CCDC28A, CCDC77, CCKAR, CCNB2, CCNG1, CCNT2, CCRL2, CCT7, CD180, CD1A, CD1C, CD209, CD22, CD40, CD5, CD80, CD84, CDC14B, CDC25A, CDC42EP2, CDC42EP3, CDC42EP4, CDC73, CDCA8, CDH17, CDH19, CDH8, CDK2AP1, CDK8, CDKN1A, CDKN2C, CDON, CDX4, CEACAM1, CECR2, CENPE, CENPF, CEP120, CETN1, CETN2, CETN3, CFAP299, CFAP410, CFHR4, CFI, CFTR, CGRRF1, CHAD, CHCHD2, CHD7, CHIA, CHN2, CHODL, CHRNA2, CIAO3, CIB2, CIDEC, CKS2, CLCA1, CLCA4, CLDN16, CLDN17, CLDN18, CLDN4, CLDN6, CLEC1A, CLEC4G, CLIC2, CLIC5, CLPX, CLVS2, CLXN, CMKLR1, CNKSR2, CNOT6L, CNR2, CNTNAP4, COASY, COG6, COL22A1, COL27A1, COL28A1, COL9A2, COMMD4, COMMD8, COMT, COPS4, COQ10B, COX4I1, COX5A, COX5B, COX6B1, COX7A2, COX7B, COX7C, COX8A, CPEB3, CPEB4, CPN1, CPNE9, CPSF6, CPT1A, CRABP2, CREB3L2, CRIPT, CRP, CRYGA, CRYGB, CTDSPL2, CTRC, CTSH, CTSO, CUEDC2, CWC22, CXCR6, CXXC1, CYB561, CYB561D2, CYB5R3, CYLC1, CYP19A1, CYP2B6, CYP3A4, CYP4A11, CYP4F12, CYP4F2, CYS1, DAP, DAXX, DBI, DCAF12L2, DCT, DCTN2, DCUN1D1, DDAH2, DDHD1, DDI2, DDO, DDX17, DDX28, DDX49, DEDD, DEFB1, DEGS1, DENND3, DENND4A, DENR, DGKG, DGUOK, DHRS2, DHX15, DHX32, DIABLO, DIAPH2, DIAPH3, DIO3, DIS3L2, DLEC1, DLL3, DMBT1, DMTF1, DNAAF11, DNAH7, DNAI1, DNAJA1, DNAJA3, DNAJB12, DNAJB7, DNAJB9, DNAJC13, DNAL4, DNASE1L1, DNASE2, DNPEP, DNTT, DPM2, DPP3, DPPA4, DRC5, DSG3, DUOXA1, DUSP14, DUSP22, DUSP6, DYNLRB1, DYRK3, DYSF, E2F3, E2F4, EBAG9, EDA, EDA2R, EDAR, EDN1, EEF1B2, EEF2K, EFCAB5, EFHC2, EGFL6, EIF1B, EIF5A2, EIPR1, ELF3, ELK1, ELOB, ELP2, EML5, EMX2, ENY2, EPB41L5, EPOR, EPS8L1, ERBB2, ERCC1, ESD, ESPL1, ETF1, ETNK1, ETNK2, ETV4, ETV7, EVI2A, EXO1, EXOC4, EXOC7, EXOSC4, EXOSC5, EXPH5, EYA4, F8, FABP2, FABP4, FAM120B, FAM135B, FAM187B, FAM32A, FAR1, FAS, FAU, FBLN7, FBP2, FBXL12, FBXL15, FBXL4, FBXO11, FBXO22, FBXW2, FCRL2, FER1L5, FGF5, FH, FHIP1A, FHIT, FHL2, FIS1, FKBP1A, FKBP2, FKBP9, FKBPL, FMOD, FNTA, FOLR2, FOXN1, FOXS1, FREM1, FRMPD3, FRS2, FST, FSTL5, FTL, FTSJ1, FUBP1, FUT6, FXR1, FZD7, G6PC1, G6PC3, GAB2, GABRA6, GALNT13, GALNT5, GALNT7, GALNT9, GALNTL6, GAN, GARIN1A, GARNL3, GAS2, GATA2, GATD3, GDF2, GDF5, GDPD2, GEMIN6, GGPS1, GJB3, GJD3, GK5, GKN1, GLB1L, GLCE, GLI3, GLIPR1, GLYAT, GMEB2, GMPR2, GMPS, GNPDA1, GOLGA5, GPAA1, GPD1L, GPHB5, GPR15, GPR45, GPRC5D, GPRIN3, GRB14, GRIK2, GRM4, GRPR, GSR, GSTA1, GSTO1, GSTZ1, GSX1, GSX2, GTF2H5, GTPBP8, GUCA1A, H1-4, H1-6, H1-7, H2AC11, H2AC14, H4C9, HAPLN1, HAX1, HCFC1R1, HCN1, HDHD5, HEATR4, HERC3, HERC6, HESX1, HFE, HGF, HHAT, HINT1, HK1, HLA-DRB1, HMBS, HMGCL, HMGCS2, HMMR, HNRNPCL1, HOMER3, HOXB2, HOXB3, HOXB5, HOXB7, HP, HPR, HPS6, HROB, HS1BP3, HSBP1, HSD17B8, HSDL2, HSPB3, HTATIP2, HTR2A, IARS2, IBSP, ICAM1, ICOSLG, ID2, IFFO2, IFIT3, IFNA10, IFNGR2, IFRD2, IGF1, IGFBP7, IGSF1, IGSF21, IL17RC, IL1R1, IL20RB, IL2RA, IL33R, IL5RA, IMPDH2, ING1, ING2, INPP5B, INSC, INSIG2, INTS2, IPO4, IRAG2, IREB2, IRF4, IRF5, IRS4, ISX, ITCH, ITGB3, ITIH1, ITIH2, ITM2A, ITPA, ITPK1, ITPKB, ITPRIPL1, IYD, JMJD1C, KATNB1, KBTBD11, KBTBD12, KCNMB2, KCNQ1, KCNS3, KCTD13, KCTD17, KEL, KHDRBS1, KIAA1549, KIAA1586, KIDINS220, KIF26A, KIFC1, KIN, KLHL12, KLHL20, KLHL21, KLHL25, KLHL28, KLHL34, KLK15, KLK3, KLRC3, KLRG2, KMO, KPNA5, KPTN, KRABD2, KRIT1, KRT27, KRT40, KRT77, KRT78, KRT9, LACTB2, LAMA3, LAMP1, LARP4, LATS1, LBH, LCA5, LCOR, LGALS1, LGALS3, LGALS9, LGR4, LHPP, LILRA4, LIMA1, LIMD1, LIN52, LIN54, LIN7C, LLGL1, LMNA, LMO2, LMO4, LNPEP, LRBA, LRCH1, LRGUK, LRP1, LRRIQ3, LRTM1, LSM1, LSM3, LSM7, LTBP1, LUZP4, MACO1, MAGEC2, MAGEL2, MAGI3, MAP1LC3B, MAP2K2, MAP4K3, MAP4K5, MARK3, MAS1, MAST3, MAT2B, MATK, MBD3, MBD5, MBLAC1, MCTS1, MDGA1, MDM2, MDN1, MED12L, MEIS1, MELK, MET, METTL1, METTL14, METTL2B, MFAP1, MFN1, MFSD8, MGP, MGST3, MID1IP1, MIER3, MINAR1, MKKS, MMD, MME, MNT, MOGAT2, MON2, MORC3, MPPE1, MPST, MPZ, MRC2, MRGPRF, MRPL13, MRPL15, MRPL24, MRPL33, MRPL40, MRPL42, MRPL49, MRPS11, MRPS12, MRPS17, MRPS18B, MRPS22, MRPS28, MRPS33, MS4A4A, MSL2, MSRB2, MST1, MTCH1, MTFMT, MTIF2, MTMR7, MTREX, MUC13, MUC4, MX2, MYBL2, MYCT1, MYEF2, MYH7, MYL7, MYOZ1, MYSM1, NAGPA, NANS, NDUFA1, NDUFA13, NDUFA2, NDUFA7, NDUFA8, NDUFAB1, NDUFB11, NDUFB2, NDUFB3, NDUFB6, NEBL, NEURL2, NFATC1, NFKBIB, NFXL1, NHERF4, NHLH1, NHLRC2, NHSL2, NIF3L1, NIPA2, NKX6-3, NLRP6, NMB, NOL7, NPHS2, NPPA, NPR1, NPY5R, NR1H4, NR2E1, NRG4, NRGN, NSD3, NT5E, NTAN1, NUDCD1, NUDT21, NUP50, NUP98, OASL, OAZ1, OLFM3, OLFML3, OLR1, OPN3, OR10H1, OR1G1, OR51E2, OR6A2, OSBPL11, OSTM1, OTOS, OXSM, P2RY6, PABIR1, PADI1, PAK1, PALMD, PAPPA, PAPSS2, PATL1, PAWR, PAX8, PCDHB14, PCDHB15, PCF11, PCGF1, PCMTD1, PCMTD2, PDCD10, PDE3A, PDE6G, PDGFC, PDGFD, PDHB, PDIK1L, PDK2, PEX10, PEX11B, PEX16, PEX7, PFDN5, PFKFB2, PGAM2, PGC, PGK2, PGLS, PGLYRP4, PGR, PHC3, PHF3, PHYH, PIAS2, PIGB, PIGK, PIGR, PIGT, PIK3C3, PIK3CA, PIK3CB, PIK3R3, PIP, PIRT, PIWIL2, PKD2, PKD2L1, PKDREJ, PKP1, PLA2R1, PLAAT1, PLAAT2, PLAC1, PLCB2, PLCD1, PLEK2, PLXND1, PM20D2, PMAIP1, PMM1, PMS2, PMVK, PNPLA2, POLQ, POLR2G, POLR2I, PON3, POP4, POP5, POU2F1, POU5F2, PPID, PPIL4, PPP1R11, PPP2R1B, PPP2R5C, PRAF2, PRDX2, PRDX4, PRDX6, PRKAB2, PRKD3, PRLR, PRMT2, PRPF38B, PRPF39, PRR11, PRR15, PRR22, PRRG2, PRRG3, PRSS23, PRSS27, PSG1, PSMB1, PSMD2, PSMD4, PSPC1, PTCHD1, PTGES2, PTGIS, PTTG1, PUS3, PXMP4, QPCT, QSER1, R3HCC1, RAB20, RAB3IL1, RAB9A, RABEP2, RABEPK, RAD23A, RAD51, RAD52, RASIP1, RAVER2, RBBP4, RBMS1, RC3H1, RCOR3, RDH11, RELN, RFC3, RFXAP, RGSL1, RHD, RHOBTB1, RHOV, RIBC2, RIMOC1, RING1, RIOX2, RIPOR1, RNF128, RNF169, RNF214, RNF44, ROBO3, RPA2, RPA3, RPAP1, RPL36, RPP25, RPP38, RPS19, RPS24, RPS27L, RPS6KA4, RRAGA, RRAGC, RRS1, RSAD2, RSPO1, RUFY2, RUNX2, RXYLT1, S100A13, S100G, SAA1, SBNO1, SCAMP2, SCAND1, SCIN, SCML2, SCN5A, SCNN1A, SDHA, SDS, SEC14L3, SEC24B, SEC63, SEMA3C, SEMA4A, SENP5, SENP6, SERPINA5, SERPINB3, SERPINB7, SERPINB8, SF3B5, SFTPB, SGK2, SGSH, SH3BGRL, SH3BP2, SH3BP4, SH3YL1, SHF, SHISA3, SHPRH, SHROOM3, SIX4, SKIC8, SLAIN2, SLAMF7, SLBP, SLC10A7, SLC13A2, SLC1A7, SLC22A2, SLC25A20, SLC25A3, SLC25A5, SLC28A1, SLC29A3, SLC2A9, SLC33A1, SLC35A2, SLC35F5, SLC38A9, SLC41A2, SLC43A3, SLC45A2, SLC4A1AP, SLC5A1, SLC5A7, SLC61A1, SMARCA5, SMARCD3, SMCHD1, SNF8, SNRNP200, SNRNP48, SNRPA, SNRPC, SNX11, SNX25, SNX29, SNX3, SNX5, SNX7, SORBS3, SOX13, SP100, SP5, SPA17, SPAG6, SPAG7, SPAG9, SPATA31G1, SPG21, SPSB1, SRD5A2, SRGAP2, SRP14, SRPRB, SSR4, SSX3, ST14, ST6GAL1, STAB1, STAB2, STAM, STAP2, STARD8, STARD9, STAT6, STEAP1, STK16, STK24, STRN3, STX8, STXBP5, SULT1B1, SUMO3, SUMO4, SURF1, SYCE2, SYCP2L, SYNPO2L, SYT14, SYT2, SYT4, SYT9, SYTL2, TAAR5, TAC3, TACC1, TACR1, TADA2A, TAF10, TAF2, TAF4B, TAF8, TAL1, TARBP1, TARDBP, TAS2R14, TASL, TAT, TBL2, TBX19, TCF7, TCN2, TDRD7, TDRKH, TENT4B, TFAP2C, TFDP2, TFEB, TFG, TGFBR1, TGOLN2, THYN1, TIA1, TIMM10, TIMM23, TLL2, TM2D1, TMED5, TMEM11, TMEM120B, TMEM126B, TMEM150A, TMEM150B, TMEM156, TMEM161B, TMEM163, TMEM179, TMEM185A, TMEM190, TMEM41B, TMEM63C, TMEM67, TMEM72, TMPRSS11D, TMPRSS2, TMPRSS4, TMPRSS6, TMTC3, TNFRSF25, TNFSF8, TNIP2, TNNT1, TNRC6C, TOMM20, TOMM34, TOR1AIP2, TPCN1, TPM4, TPP1, TPRKB, TRA2A, TRAF5, TRAF6, TREM2, TRIM14, TRIM17, TRIM22, TRIM38, TRIM67, TRPA1, TRPC4, TRPM7, TSGA13, TSHB, TSPAN14, TSPAN15, TSSK2, TTBK2, TTC17, TTC39B, TTF1, TUT4, TXN2, TXNDC9, TYMS, TYR, TYW3, UBASH3B, UBE2I, UBE2W, UBN2, UBTF, UGT2B28, UNC13C, UNK, UPB1, UQCRC1, UQCRH, UROD, USP12, USP28, USP31, USP45, USP53, VAMP1, VAV2, VCF2, VDR, VGLL4, VILL, VIPR2, VPS53, VSIG4, VWC2, VWF, WASHC3, WDR13, WDR43, WDR45, WDR75, WNT7B, XKR7, XPA, XPNPEP2, YIPF1, ZBTB41, ZBTB42, ZBTB46, ZBTB5, ZC3H6, ZCCHC10, ZCWPW1, ZDBF2, ZDHHC15, ZDHHC21, ZFX, ZIC4, ZMAT4, ZNF207, ZNF214, ZNF215, ZNF239, ZNF280C, ZNF32, ZNF320, ZNF324, ZNF354C, ZNF382, ZNF385C, ZNF408, ZNF419, ZNF431, ZNF44, ZNF445, ZNF461, ZNF470, ZNF483, ZNF493, ZNF507, ZNF532, ZNF57, ZNF576, ZNF623, ZNF649, ZNF706, ZNF718, ZNF780B, ZNF782, ZNF785, ZNF786, ZNF789, ZNF800, ZNF808, ZNF836, ZRANB1, ZSCAN10, ZSCAN23, ZSCAN29, ZXDA

Column: Table_3.XLSX-BP_PFC_pink-Table_S3_BP_PFC_pink_module_genes
Caption: kME| > 0.8 to screen genes in tissue-specific modules (Supplementary Figures 2, 3 and **Supplementary Table 3**)  Click here for additional data file
Genes (1424): AANAT, ABCB6, ABCC10, ABCC2, ABCF2, ABHD10, ABHD11, ABTB2, ACAD9, ACAT2, ACBD4, ACBD5, ACBD6, ACOT11, ACRV1, ACSS1, ACTG2, ACTL8, ACTN3, ADAM21, ADAM29, ADAMTS13, ADAT3, ADCK1, ADCY5, ADH1A, ADH1C, ADSS1, ADSS2, AEBP2, AGR2, AGRP, AHSA1, AIG1, AK3, AKAP19, ALDH3B2, ALKBH4, ALKBH5, ALOX12B, ALOX15B, ALS2CL, AMBP, AMPD1, AMZ1, ANAPC11, ANGPT2, ANKDD1A, ANKRD13A, ANKRD13B, ANKRD16, ANKRD2, ANKRD35, ANKRD37, ANKRD9, ANKS3, ANO2, ANO6, ANP32D, ANXA7, AOX1, AP1G2, AP1M1, APOL2, AQP7, AQP8, ARHGAP21, ARHGAP23, ARHGAP27, ARHGAP28, ARID1B, ARL13B, ARL14, ARL2BP, ARL5B, ARL6, ARMCX6, ARSK, ART4, ARTN, ARX, ASB10, ASB16, ASIP, ATAD1, ATOH1, ATOH8, ATP11C, ATP5MK, ATXN2L, AURKC, AXIN2, B3GALNT2, B3GAT3, B4GALNT3, B4GALT2, BAAT, BAG4, BAHD1, BARX2, BBS2, BCL7A, BCL9L, BDKRB1, BDP1, BFSP1, BIRC5, BIRC6, BIVM, BKGD, BLOC1S2, BLTP3A, BMP1, BMP3, BNC2, BRD1, BRF1, BRI3, BRMS1L, BSND, BTBD10, BTBD9, BTC, BTG4, C10orf62, C10orf90, C11orf16, C12orf56, C12orf57, C15orf40, C16orf46, C16orf78, C17orf58, C19orf12, C19orf25, C1QC, C1QTNF4, C1QTNF5, C1R, C1orf122, C1orf52, C20orf141, C2orf69, C2orf76, C3orf18, C6orf136, C6orf15, C7orf25, C8A, C8orf58, CA6, CABLES1, CABLES2, CABP5, CABYR, CACHD1, CACNA1F, CACNG6, CALCA, CALCR, CALCRL, CAMK2G, CAMKK1, CAPN13, CAPN9, CAPS, CASQ1, CATSPERB, CC2D1B, CCDC102B, CCDC13, CCDC150, CCDC28B, CCDC3, CCDC43, CCDC70, CCDC8, CCDC81, CCDC9, CCDC97, CCDC9B, CCIN, CCKBR, CCL21, CCL22, CCL24, CCNB1, CCNQ, CCNY, CD177, CD83, CD99L2, CDAN1, CDC25C, CDC42SE2, CDC6, CDH13, CDH16, CDH24, CDIN1, CDX2, CDYL, CDYL2, CEACAM7, CELA2B, CENPI, CENPQ, CEP250, CFAP298, CFAP68, CFB, CFHR5, CHAF1A, CHCHD1, CHCHD6, CHD6, CHDH, CHIC1, CHID1, CHMP4B, CHRAC1, CHRM1, CHRM5, CHRNA6, CHRNA9, CHST13, CHST4, CKM, CLCF1, CLCN1, CLDN19, CLEC14A, CLOCK, CLTCL1, CMTM4, CMTM5, CMYA5, CNDP1, CNGB3, CNIH2, CNTROB, COL11A2, COL14A1, COL20A1, COL4A4, COL4A6, COL7A1, COMMD1, COMMD2, COMMD5, COMMD7, COMP, COPS7A, COQ5, CPEB2, CPNE5, CPT1C, CRISP2, CRYBA1, CRYBB1, CRYBG2, CRYGA, CSMD2, CSN1S1, CSN3, CSRP3, CST1, CST5, CTF1, CTNNBIP1, CTTNBP2NL, CTXN1, CXCL13, CXXC4, CXXC5, CYB561D1, CYB5D1, CYB5D2, CYP11B2, CYP24A1, CYP26B1, CYP2C19, CYP2C9, CYP4F8, CYP4V2, CYP7A1, DBH, DDHD1, DDX10, DDX20, DDX59, DEFB1, DEFB118, DEFB126, DENND2B, DGAT2, DGKH, DGKK, DHTKD1, DHX33, DHX36, DHX38, DHX57, DIP2B, DIPK2B, DIS3L, DKK1, DKK4, DLGAP3, DLGAP5, DLL4, DLST, DLX2, DNAAF9, DNAI4, DNAI7, DNAJB13, DNAJC5, DNAJC7, DNASE1L2, DNMT3L, DOC2A, DOCK7, DOK4, DPP7, DPY19L1, DPY19L2, DPY19L3, DPYS, DQX1, DRC10, DRG1, DSCAML1, DSG1, DTNBP1, DUOX2, DUSP15, DUSP16, DUSP21, E2F8, EAF1, EBF4, ECE2, ECM1, EEFSEC, EEIG2, EFTUD2, EGFL7, EIF4E3, ELAC2, ELFN1, ELOF1, ELOVL7, EMX1, EPB42, EPC2, EPDR1, EPHA10, EPHB3, EPX, EPYC, ERCC4, ERGIC1, ERGIC3, ESCO1, ESRP2, ETS2, EVC, EVI5L, EXOC6, EXOSC6, EXTL3, F10, F13B, F2, F7, FAABTP, FAM107B, FAM110A, FAM3D, FAM43A, FAM43B, FAM76B, FAM89A, FAM90A1, FAM91A1, FATE1, FBXL14, FBXL16, FBXL19, FBXL20, FBXL3, FBXO34, FBXO8, FBXW11, FBXW5, FBXW7, FBXW9, FCHO2, FCN2, FERRY3, FGB, FGD4, FGF21, FGFBP1, FGFR1OP2, FIGN, FIGNL1, FIZ1, FLG, FMNL2, FNDC5, FNDC8, FOXA2, FOXH1, FOXJ1, FOXL1, FOXN4, FOXP1, FOXRED1, FRS3, FSHR, FTSJ3, FUCA2, FUNDC2, FUT1, FUT3, FYRD1, FYTTD1, GAB4, GABRR2, GAL3ST3, GAPDHS, GARIN4, GATAD2B, GBA2, GCG, GCK, GDF3, GDPD1, GEMIN5, GEMIN7, GFER, GFM1, GFM2, GFRA2, GFRA3, GGT6, GH2, GHDC, GHRH, GIP, GIPC1, GIT2, GJA8, GK2, GKAP1, GLIS2, GLMN, GLP2R, GLT1D1, GNB4, GNPDA2, GNPTG, GOLM2, GOPC, GPAM, GPBP1, GPBP1L1, GPC3, GPIHBP1, GPR101, GPR108, GPR155, GPRC5A, GPSM1, GRHL2, GRM8, GRSF1, GSTO2, GTF2H3, GUCA2A, GUCY2C, GUCY2F, H2BC13, H3C2, H3C3, H4C13, H4C7, HAGHL, HAMP, HAPLN3, HAUS8, HBE1, HCN3, HCRTR2, HDDC3, HDGFL1, HDHD2, HEATR5A, HECTD1, HECW1, HECW2, HES7, HEYL, HHIP, HIBADH, HIF3A, HINT2, HINT3, HIPK3, HIPK4, HIVEP3, HJURP, HM13, HMGB3, HMGN2, HOATZ, HOOK2, HOOK3, HOXB1, HOXB8, HOXC10, HOXC8, HOXD12, HOXD9, HPCAL1, HPX, HRC, HRH4, HS6ST1, HSCB, HSD17B2, HSD3B7, HSDL1, HSPB3, HTR2B, HTR7, HYI, IER5L, IFNA5, IFNB1, IFNG, IFT172, IFT80, IGBP1, IGFBPL1, IGSF22, IL17C, IL17D, IL1RAPL2, IL3, ILRUN, IMMP1L, IMMT, INHA, IPO11, IRAG1, IRF2BP2, IRGC, ISM1, ITGBL1, ITIH4, ITPKC, ITPRIP, IVD, IVL, IWS1, JAGN1, JDP2, JMJD8, JMY, KATNAL1, KATNAL2, KAZALD1, KBTBD6, KCNB2, KCNE2, KCNG1, KCNH3, KCNH8, KCNIP3, KCNJ1, KCNJ14, KCNK16, KCNV1, KCTD10, KCTD6, KHK, KHSRP, KIAA0319L, KIAA1143, KIAA1191, KIAA1217, KIAA1958, KIAA2013, KIF12, KIF13A, KIF21A, KIF4A, KIF7, KIFC2, KLC3, KLC4, KLF13, KLF16, KLHDC1, KLHL13, KLHL15, KLHL18, KLHL5, KLK4, KLK8, KNDC1, KNG1, KPNA4, KRABD3, KREMEN1, KRT15, KRT5, KRT73, KRT84, KRTAP3-1, KSR2, L3MBTL2, LAMA4, LAMB4, LATS2, LAYN, LCE3D, LCNL1, LCT, LECT2, LGALS13, LHFPL3, LHX3, LIM2, LMAN1, LMLN, LOX, LPAR5, LPO, LRATD2, LRCH2, LRIG2, LRIT1, LRRC19, LRRC23, LRRC4, LRRC43, LRRC58, LRRC8A, LTAP1, LTB4R2, LTK, LY6G6C, LY6G6D, LYPLAL1, LYSMD1, LYSMD2, LYSMD3, LZIC, MACC1, MAF1, MAGEA10, MAGEC3, MAGEE1, MAML2, MANBAL, MANEAL, MAP1LC3A, MAP6, MAPDA, MARVELD1, MARVELD3, MASP2, MAT1A, MBD6, MDM4, MED19, MEF2C, MEIS3, METTL5, MFAP5, MGAT4A, MIB2, MID2, MIER1, MIP, MMAA, MMAB, MMP10, MMP11, MMP13, MOCS1, MOCS3, MON1A, MOSMO, MOSPD3, MOV10L1, MPI, MRAP, MRPL1, MRPL10, MRPL14, MRPL21, MRPL27, MRPL30, MRPL32, MRPL36, MRPL39, MRPL43, MRPL51, MRPL55, MRPS21, MRPS23, MRPS25, MRPS26, MS4A12, MSI2, MSRB3, MSTN, MTA3, MTTP, MUC16, MUSK, MYADM, MYBPC2, MYBPC3, MYF6, MYH4, MYL3, MYO15A, MYORG, MYOZ3, NACA2, NANP, NAP1L5, NAPB, NAPSA, NAT8, NDFIP2, NDUFA9, NDUFB10, NDUFB9, NDUFV3, NEDD1, NEK11, NEK6, NEK8, NEUROD2, NEUROD4, NFATC4, NFKBID, NHLRC4, NHS, NHSL3, NIBAN2, NID2, NIN, NKD1, NKPD1, NLGN2, NLGN3, NLN, NMBR, NMNAT3, NOM1, NOTUM, NOX3, NPBWR1, NPC1L1, NPFFR1, NPHS1, NPM2, NPVF, NR1I3, NR5A2, NRBP1, NRG1, NRL, NRM, NSMCE1, NSUN4, NT5DC1, NTN5, NUDCD2, NUDT16, NUFIP2, NUMBL, NUP62CL, NXPH1, NXPH4, OAF, OCIAD1, ODAD3, OGFOD2, OGFRL1, OLFML2A, OPN1SW, OR10C1, OR10H2, OR11A1, OR1A2, OR2C1, OR2S2, OR3A3, OR6A2, OR7C1, ORMDL3, OSBPL3, OTOP2, OTUD1, OTUD5, OTUD6B, OTX1, OVOL2, PABPC1L, PACSIN1, PAEP, PANX2, PAPLN, PAQR8, PARD6A, PARP1, PAX1, PAX4, PCBD2, PCDH18, PCDHB11, PCDHB4, PCGF5, PCSK4, PDCD5, PDE4D, PDGFB, PDHA1, PDP2, PDXP, PELI3, PEX11G, PGM2L1, PHF12, PHF13, PHF23, PHKG1, PHOX2B, PHPT1, PHYHD1, PIGH, PIGS, PIK3R1, PIP4P1, PITPNB, PITPNM2, PITX3, PKMYT1, PKNOX2, PLA2G2A, PLA2G2E, PLA2G3, PLA2G6, PLAAT5, PLAC9, PLCD3, PLCD4, PLCXD2, PLEKHG2, PLEKHG5, PLEKHH1, PLEKHN1, PLRG1, PLS1, PLSCR2, PLXDC1, PMFBP1, PNKD, PNLIP, PNLIPRP1, POLK, POLR1G, POLR2C, POLR3A, POLR3H, PON1, POU1F1, POU6F2, PPARG, PPEF1, PPHLN1, PPIL1, PPIL2, PPIL3, PPM1K, PPP1R10, PPP1R12C, PPP1R14A, PPP1R14C, PPP1R14D, PPP1R15B, PPP1R16A, PPP1R1B, PPP1R3E, PPP1R3F, PPP1R9B, PRDM11, PRDM5, PRDX5, PREP, PRG3, PRICKLE1, PRIM2, PRKACG, PRLH, PRM2, PROM2, PROP1, PRPF40B, PRR18, PRR3, PRRX2, PRSS1, PRSS3, PRSS8, PRTFDC1, PRX, PSEN2, PSMG4, PTGR3, PTPDC1, PTPN3, PTPN9, PTPRH, PXK, PYCR3, PYY, QNG1, QPRT, RAB12, RAB17, RAB18, RAB2B, RAB36, RAB9B, RASAL3, RASD1, RASL10B, RASL11B, RAX2, RBAK, RBM18, RBP3, RCCD1, RCOR2, RCVRN, RDH10, RDH12, RELCH, REM1, REM2, RET, RGMA, RGR, RGS16, RGS6, RGS8, RHBDD2, RHCG, RHOV, RICTOR, RILP, RLBP1, RNF157, RNF168, RNF185, RNF20, RNF212, RNF213, RNF25, RNF26, RNF39, RNF8, RNMT, ROR2, RPE65, RPL27A, RPL7L1, RPRM, RPS19BP1, RPS6KL1, RPUSD3, RRH, RSBN1L, RSPRY1, RTL6, RTTN, S100G, SACK1C, SALL3, SAMD1, SAMD11, SAMD8, SANBR, SAR1B, SARDH, SAT2, SATB1, SATB2, SBDS, SBF2, SBK1, SCARA3, SCFD2, SCMH1, SCN10A, SCNN1B, SCOC, SCRN2, SCTR, SCYL1, SEC11C, SELENOK, SELENOM, SELENOO, SEMA3B, SEMA3D, SEMA4B, SEMA4F, SEMA5B, SEMG2, SERPINA6, SERPINA9, SERPINB13, SERPINF2, SERTAD4, SESTD1, SETBP1, SETD4, SEZ6, SFT2D3, SFXN4, SFXN5, SGTA, SGTB, SH2D5, SH3BGRL2, SHANK3, SIGLEC8, SIM2, SIPA1L2, SIRPG, SLC10A1, SLC13A5, SLC15A1, SLC16A11, SLC17A3, SLC18A2, SLC19A3, SLC22A15, SLC25A17, SLC25A21, SLC25A25, SLC25A29, SLC25A34, SLC25A39, SLC26A11, SLC27A1, SLC27A4, SLC29A1, SLC2A1, SLC2A2, SLC30A4, SLC35A4, SLC35B3, SLC35B4, SLC35F1, SLC37A3, SLC38A12, SLC39A10, SLC39A2, SLC39A3, SLC3A2, SLC44A1, SLC45A3, SLC4A9, SLC5A11, SLC5A4, SLC6A17, SLC6A2, SLC6A4, SLC6A5, SLC8A3, SLC9A5, SLC9A7, SLC9A9, SLCO1B3, SLCO4A1, SLITRK2, SLMAP, SLU7, SMARCA2, SMARCAD1, SMCP, SMOC1, SMOC2, SMPX, SMR3A, SMTN, SNAI1, SNX12, SNX30, SNX9, SORCS2, SOX6, SPC25, SPIN3, SPINT3, SPIRE2, SPMIP6, SPNS2, SPPL3, SPRED1, SPRED3, SPRR2G, SPRYD3, SPSB4, SPTBN5, SPTLC3, SRA1, SRARP, SRPX2, SRXN1, SRY, SSBP4, SSTR3, SSTR4, ST3GAL3, ST6GALNAC3, STARD10, STARD13, STARD3NL, STARD4, STH, STIM2, STING1, STK33, STK35, STOX2, STRA6, STXBP3, SUGT1, SULF2, SULT2A1, SURF6, SUSD2, SYAP1, SYNPO2, SYT15, TACR2, TAFA5, TAMALIN, TBC1D10A, TBC1D14, TBC1D20, TBC1D25, TBL1Y, TBX4, TBX6, TCEAL3, TCHH, TCIM, TCOF1, TCP11, TEAD4, TEKTL1, TEX13B, TEX14, TEX44, TFAP2E, TFAP4, TFCP2L1, TFF2, TGM1, THAP8, THEM4, THPO, TIGD1, TIGD5, TLCD1, TLE6, TLNRD1, TLX1, TM2D2, TM4SF18, TM4SF5, TMC2, TMCC3, TMED4, TMEM106C, TMEM107, TMEM108, TMEM117, TMEM121B, TMEM126A, TMEM128, TMEM129, TMEM14B, TMEM14C, TMEM207, TMEM219, TMEM229B, TMEM25, TMEM38A, TMEM41A, TMEM42, TMEM54, TMEM63B, TMIGD2, TMT1B, TMTC2, TMTC4, TMUB1, TNFRSF11A, TNFRSF11B, TNFRSF12A, TNFRSF13C, TNRC6A, TOE1, TOMM40L, TOP2A, TP53I11, TP53INP2, TPM3, TPMT, TPO, TRAF2, TRAF7, TRAPPC1, TRAPPC6B, TREH, TRHR, TRIB2, TRIM15, TRIM35, TRIM4, TRIM45, TRIM47, TRIM61, TRIM62, TRNT1, TRPC7, TRPV3, TRUB1, TSEN54, TSFM, TSGA10IP, TSHB, TSLIG3C, TSNARE1, TSPAN11, TSSK3, TTC14, TTC7A, TTC7B, TTC8, TTC9C, TTL, TTLL10, TTLL9, TTYH2, TTYH3, TUBE1, TUFT1, TUSC2, TWSG1, TXNDC11, TXNDC12, TXNL4B, UACA, UBE2Q2, UBE2V2, UBL7, UBQLN1, UBR1, UBXN11, UCHL5, UCK1, UHMK1, UHRF2, ULK3, UMOD, UPK2, UQCC4, USF2, USH1G, USHBP1, USP29, USP30, USP35, USP40, USP42, USP54, UTS2R, VAC14, VANGL2, VARS2, VGLL3, VIL1, VIRMA, VPS25, VPS26B, VPS29, VPS36, VPS4A, VSIR, VSX1, VTCN1, VWCE, WDFY1, WDFY2, WDR24, WDR35, WDR37, WDR81, WDSUB1, WFDC2, WFIKKN1, WNK2, WNK3, WNT11, WNT4, WRNIP1, XDH, XK, XPNPEP3, XPR1, YIPF6, YPEL2, YPEL3, YPEL4, YTHDF1, YWHAG, ZBED3, ZBTB16, ZBTB26, ZBTB37, ZBTB4, ZC3H12B, ZC3H8, ZCCHC3, ZDHHC11, ZDHHC2, ZDHHC22, ZDHHC24, ZDHHC5, ZFAND2A, ZFAT, ZFP3, ZFP41, ZFP90, ZFPM1, ZFTRAF1, ZFYVE27, ZMAT1, ZMAT2, ZMYND19, ZNF121, ZNF175, ZNF213, ZNF219, ZNF25, ZNF284, ZNF317, ZNF326, ZNF331, ZNF346, ZNF384, ZNF397, ZNF436, ZNF445, ZNF446, ZNF469, ZNF473, ZNF474, ZNF488, ZNF496, ZNF512, ZNF514, ZNF527, ZNF529, ZNF554, ZNF558, ZNF561, ZNF565, ZNF574, ZNF582, ZNF584, ZNF585B, ZNF598, ZNF605, ZNF606, ZNF608, ZNF615, ZNF621, ZNF644, ZNF655, ZNF677, ZNF678, ZNF703, ZNF704, ZNF708, ZNF71, ZNF75A, ZNF76, ZNF830, ZNF837, ZNF843, ZNF875, ZNFX1, ZNRF1, ZNRF3, ZSCAN21, ZSWIM6, ZYG11B
